Gene lists read by software from the paper's tables and supplementary files (Rummagene). Names were converted to human gene symbols, whatever the organism studied; row order is not kept.

Genes (8): C1QL1 C1QL3 C1QTNF1 C1QTNF12 C1QTNF4 C1QTNF6 C1QTNF9 ERFE
Column: v1.xml-Table_4-Biomarker

Paper: PMC13605005
